Paper: PMC5708697
Source: Rummagene, which extracts columns of genes from supplementary tables. Genes are given as human symbols even where the study used another organism, and not in the table's order.

Column: pone.0184805.s001.xlsx-Control_-FI_and_MAP-Unnamed_0
Caption: Diabetes plus leptin.Fig A. Body weight Fig B. Caloric intake Fig C. Caloric intake/Body weight Fig D. Blood glucose concentration Fig E. Mean arterial pressure (MAP) Fig F. Delta MAP Fig G. Heart rate (HR) Fig H. Delta HR Fig I. Control plus hypophysectomized (Hypo, body weight and blood glucose).(XLSX)  Click here for additional data file
Genes (9): ACKR2 C4A DIO2 C3 DIO3 ARHGEF15 C2 MAB21L3 C5
